Paper: PMC6484304
Source: Rummagene, which extracts columns of genes from supplementary tables. Genes are given as human symbols even where the study used another organism, and not in the table's order.

Column: JCMM-23-3530-s001.xlsx-TU_TI_DEgenes-Table_S1_List_of_differential_genes_with_remarkable_5hmC_levels_difference
Caption: sample. Differential genes with remarkable 5hmC level difference were identified and listed in Table **S1**  Click here for additional data file
Genes (622): CTSO, CABLES2, MICAL2, STAG1, RTN4RL1, ILDR2, TXNDC11, FAM131B, C1orf105, KCND2, SLC9A4, STEAP1B, CALCOCO2, IQUB, SLC26A7, CAPN14, LRRC69, TMEM165, LY6E, ELOVL6, SUGCT, FCER2, TMEM181, SERPINB10, ZSCAN2, ZNF536, FCN1, CLDN10, RTF2, PPP2CB, UBA7, KMT5C, ADD2, ENAM, NCOA3, PLEC, CSNK1A1, BPI, RPL9, ADIG, IL18RAP, NR2F6, SMIM2, ENOX1, ILRUN, RPP25, ADGRG3, CYP3A4, TTN, EPHB1, FAM149A, ABI1, SPG11, FAP, NDUFA10, AFMID, TNFRSF11B, KRTAP9-9, INCENP, RALYL, MLLT10, PAX8, ABCA13, ACTR6, KRT86, CCM2L, PSG7, CFAP61, SEC24A, SLC25A39, KAT6B, ESCO1, MYH6, MORF4L1, MIGA1, TGFA, RABEP1, OSM, ABTB3, SLC25A20, MROH2A, SNAPC3, PCK1, RBFOX3, SERPINE3, ASB4, IL1RAP, MLEC, NXPH2, TGM3, MMP16, CDH4, PILRB, PLCB1, CFD, GTF2A1, HOXA3, HRH1, CACNA1E, PPP2R2B, CFAP69, CNKSR1, HAPLN1, DISP3, PCSK6, PTGDR, BCAS3, SIRPB2, VWDE, UBXN2A, RTF1, MINDY2, RNF212B, CDS1, ERICH6B, SERPINB5, SSBP2, CTCF, SIRPD, SERPINB2, TET1, HEMK1, AGPAT2, RAMP3, FAM81A, HOXA11, TNNC2, SEC31B, SAMHD1, ZC3H11A, TMX4, CEP250, CCDC122, DYSF, PRICKLE1, FHDC1, EFTUD2, MORC3, RFLNB, CCAR1, RIMS4, SPCS3, WNT7A, MECOM, CHRM3, THSD7A, CD93, UGT3A2, PSMG3, STAB2, CACNA1C, JKAMP, C8orf34, CRISP3, ICA1, AOAH, GP5, IL38, NAAA, GRIP1, IGDCC4, KCNC2, ZP4, EDIL3, HJURP, ZNF853, SLC45A4, ZFHX4, DENND2A, DIPK1A, CLCN6, PDZRN4, TG, STOX2, CHAF1B, SCIN, COL21A1, FYTTD1, ADAMTS18, HK3, ESS2, SHLD2, SLC1A3, ELOF1, CEP85L, NMUR1, LCN2, LGMN, TRPS1, HSCB, REST, APIP, TBC1D9, MTA3, PRUNE2, ADM2, UBTD2, PERP, SMIM14, ZNF334, DENND3, MTDH, KCNK9, CD177, PTPN9, XIRP2, SGPP1, NRDC, CLPX, SLC2A3, TEKT4, PTPRT, CST7, DRGX, CBFB, HAND2, MUSK, ABCA8, ANKRD36C, NOL4L, ASB13, MTG2, ISM1, ADRA1D, SLC4A4, CRACR2A, TMEM178B, EEF1D, UBE2D2, KDM3A, COL22A1, MACROH2A1, PTPRN2, S100A9, SLC13A3, ATP6V1H, SLX4IP, KHDRBS1, RNF4, PDE7B, CACNA2D4, LIMA1, GRAMD1B, TTC7B, NEMF, ACTC1, TSNAXIP1, SLC18B1, SLC15A5, DNAJC5, CRACDL, MYL5, DZIP1L, ADAM10, CYP4F3, UBE2K, MTF2, RP9, RAE1, DOCK2, CNGA4, IP6K2, BPHL, RBBP8NL, ZNF584, MBOAT2, RGS4, FGFR4, TTC32, CASP2, TRPV3, ANTXRL, CCDC93, MAP4, MS4A6A, SH3TC2, KCTD19, ST18, KIF16B, ZBTB46, ATP7B, INMT, PXT1, IRS2, TXNDC15, PPP1CB, CD247, CEACAM6, PCDH12, PPP3CC, TMEM71, CHD9, SIRT1, DPP6, TIAM1, SNTB2, PROKR2, CA8, ASPH, KDM3B, HHLA1, PYHIN1, RIT1, FBXO42, ADCY9, INO80, TRDMT1, CABLES1, ALCAM, TXNL1, SKIL, MAP3K1, PDZD2, NTN1, ZNF627, KCMF1, N4BP2, OSBPL10, ETFA, TMEM121, DGKB, KRT27, PROM1, ADAM8, GPRC5C, DHX38, SLC22A2, SULF2, SORL1, ITM2C, HPS4, CEACAM21, VPS36, TMEM132C, TRAF3IP3, POU2F2, RGS17, ADIRF, ZNF236, CTNNBL1, BPIFB3, ZSCAN31, EPS8L1, TESMIN, TTBK2, FAT2, XYLT1, TAF4B, AHRR, FOLR3, SARAF, KRT80, TOP1MT, JRK, PPP1CC, APMAP, PSTPIP1, HINT1, KCNJ15, ZNF48, USP33, CPEB3, MOB1B, HRH2, DENND4A, FUT9, ZCCHC2, TINAG, ITGB2, SPATA31E1, CEACAM3, STX8, SELENOW, BPIFB2, DESI2, BBS2, PHAX, PSIP1, ALDH8A1, PHF20L1, PDS5A, H3-3A, SPEN, SIAH3, PAK5, PSG8, NEB, MGAM, EIPR1, PRB2, VAT1L, NIPA1, PKLR, FBXO34, VWA8, DNAAF11, TNFAIP3, BCL11A, CDCA7L, CFL2, MSRB1, CELF1, CMPK1, EDC3, DDX6, LSM6, SOX8, NMT2, POGZ, GCSH, SLC38A4, SBF2, RASGRP1, XRN2, APOC1, ZYG11A, ZBED11, BICRAL, SRL, RGS10, RUFY2, GRIN2B, HHIP, PRMT8, MNDA, OR51E1, POFUT3, GSN, KDELR1, STAC, GALNT14, WDSUB1, KIZ, AK6, ADCY8, MIB1, GRSF1, PRKCB, TMT1A, STK16, BYSL, ALDOB, CALCRL, IL22RA2, TRIP4, LIMK2, CDH26, SLC16A11, TVP23B, MSL2, PIWIL4, VPS35, NPSR1, CYP24A1, KLF3, RUFY3, CACNA1D, BMPR1A, SUN3, PLEKHA5, CAMK1G, C5AR1, SGTB, B3GAT1, LMAN1, CEACAM8, SLC17A3, F13A1, ARID4B, PLCB4, MGST1, ATP5MK, RPL3, ANGPTL6, FBXO11, DYNC1LI1, DDHD2, UAP1, TRAPPC9, CDK5RAP2, ADRA1A, LTF, MTUS2, PGLYRP1, TLK2, UROC1, ANLN, BCL10, YARS1, BAG2, IL6ST, STOX1, MORN5, FBXL8, PTGES3L-AARSD1, ACP6, SDC4, MMP9, PRB1, ARCN1, PCF11, VPS26A, PAF1, TAOK1, FAM111B, SYBU, REV3L, ZDHHC14, DRD2, MEFV, LPAR1, CHRNA1, SLC26A2, UBE2J1, PRKAR2B, UTRN, PRAM1, CCN4, IFNAR1, GOLPH3, HECTD1, UQCC1, IL17RA, CD244, MGA, RALGAPB, EFCC1, RPRD2, ABCC12, SOD1, PREX1, LATS1, CASP6, CBLN4, TNRC6B, EPHA6, GATAD2B, SLC22A3, NSG1, CRYL1, NSFL1C, ZNF106, MYLK4, NTM, APC, VSTM1, CEACAM4, ZNF267, FER1L6, ZNF609, COL7A1, PIP5K1B, DDHD1, NTSR1, AP1G1, PPP2R5E, UNC5C, NPEPPS, MPPED2, GSPT1, SIRPA, ABCG2, PTDSS1, CAMK1D, RAB31, UHRF2, UBE2B, HNRNPC, SIGLEC12, SPACA7, OLFML2B, TFEC, ZFYVE16, KIF13B, ATP11A, GAPDH, UGDH, NCF4, EP300, SNX6, ADGRL3, NR1D2, SPCS2, MRPL13, TSNARE1, CPXM2, FAM171A1, ANKRD13C, PLAC9, ZDBF2, KCNV1, LYZ, TRPC4, ZNF703, LIM2, CDV3, IFIH1, KLHDC2, RRAS2, RALGPS2, NCKAP1L, TAF4, EPPK1, PSD3, SLC22A4, CIMIP4, MAPK6, ENPP4, OTX1, QRICH2, GML, TAF1C, GATM, SCARA5, SLC17A6, CPD, PLK3, SLC25A1, CLEC9A, PLCL1, VPS41, JPH2
